Paper: PMC12291256
Source: Rummagene, which extracts columns of genes from supplementary tables. Genes are given as human symbols even where the study used another organism, and not in the table's order.

Column: 12864_2025_11853_MOESM1_ESM.docx-3-Gene
Genes (7): ACTB, BCL2L1, CCL4, GAPDH, IL18R1, PCK1, SOCS1
